Gene lists read by software from the paper's tables and supplementary files (Rummagene). Names were converted to human gene symbols, whatever the organism studied; row order is not kept.

Genes (5): EGFR ERBB2 KRAS PIK3CA PTEN
Column: 41598_2020_68998_MOESM1_ESM.docx-0-Unnamed_0
Caption: PIK3CA and other representative cancer-related genes in eight human GC cell lines (Supplementary Table **1**)  Supplementary Information

Paper: PMC7378194
